Source: Rummagene, which extracts columns of genes from supplementary tables. Genes are given as human symbols even where the study used another organism, and not in the table's order.

Genes (43): OR11H12, ARHGEF4, AQP1, MMEL1, COQ8A, PODN, ADGRB1, COL2A1, ACSL6, KMT2C, DEFB115, PLXNA1, SRPRB, PTPRF, GPRIN2, OBSCN, ETS1, ECEL1, CHCHD6, BCL11B, KIF1A, LOC102723475, MAB21L4, LDB3, MUC3A, FRMD1, OGDHL, ASPG, ARHGAP22, TMEM163, FBLN2, CWH43, RASGEF1A, APBA2, RET, EMB, PROS1, POLN, NFATC1, CASZ1, SPRY3, FLT4, TPTE
Column: mmc2.xlsx-Signature_detail-Nearest_gene

Genes (671): GTF2H3, KCTD1, LANCL1, ORC2, LDB3, TFAM, IQCN, MID1, G2E3, ITPK1, CFAP68, PLPP5, CYP2R1, ZNF45, SLC35E1, DUSP3, SCD5, GLTP, CCT2, CFAP73, ZNF224, BDP1, CCDC97, AKR7A2, FAM135A, BPNT1, GPR137, RCOR1, SP8, RBM17, WNT7B, ZNF227, QNG1, RPS7, TANC1, CREBL2, EMC3, LRRC40, BCL2, AVPI1, TIMM17A, FERMT1, ATP2B2, NOTCH4, RAMAC, EVI5, MET, CLCN3, TPD52, HMGCS1, CDH26, ADAM19, COL27A1, PCYOX1, EHMT2, PSG9, MYH7B, CYP4A11, PARP11, CAMK1G, IL27RA, PHF20, MRPL55, BMP7, ACO2, TMEM230, AHCYL2, IFT54, PARVA, ATG12, NUP214, PODN, HNMT, GFM1, EML3, TMEM120B, CDK5R1, CD40, SERPIND1, TRAPPC2L, COMMD10, SGCG, ZNF316, PUM1, POLRMT, DYNC1H1, SH3BP2, ECPAS, QSER1, C9orf85, TEK, CEP57, KDM8, ISYNA1, TSSK2, MED19, TMCC1, POLR1H, ZNF710, TACR1, PRKCH, PCNX2, NIPAL3, SNX2, RREB1, COL20A1, AGA, LNPEP, NIPAL2, EPRS1, CYB5B, S100A7A, BTBD7, KCTD6, MFSD6, SBNO1, ARAP3, TEPSIN, CCDC6, SEC63, ST8SIA5, NEK6, POLH, BTF3, HNRNPR, DCLRE1B, UQCRC2, TIA1, WDR6, ELP3, VDAC3, TSR3, NCDN, AKAP8, SGPP1, MESP1, CXCR5, KALRN, HOOK3, PRKAB2, IL17RB, FBXL6, IPO9, RECQL, GATAD2A, ADNP, USP47, SHOX2, MESD, ANPEP, NADK2, NAA40, ADAM28, BBX, MYO1C, FGFR1, TRA2B, ACP1, ZNF253, PDLIM5, ZKSCAN8, SLC43A2, CLP1, CHM, ELK4, RBFOX2, FAM149B1, SYNJ2, ZNF721, CCDC18, APEX2, MBTD1, PDE8A, MCM9, SLC2A9, PDP1, TNRC6C, HTATSF1, ZBTB33, TRIM29, MAU2, UQCC6, AMOTL1, FUBP1, SAMD1, ETV1, PVR, FASN, RDX, F7, SLC13A3, BAG1, GTF3C4, SLC45A3, ZNF398, TMX1, PRKCI, AKAP9, RBM26, FHIP2B, SPIN1, ANTXR1, SMC3, EGFR, PRRC1, TRPM7, LAMA4, MTRFR, IPO5, SNORC, TGFBRAP1, DNPH1, CDC5L, GCC1, RAPH1, SCARB2, PLEKHA8, MSANTD4, WASL, ASB1, NMD3, KCNB1, FEZF2, PDE12, SOS2, TSPAN12, VPS50, RSL24D1, BTNL9, PGGT1B, SNX19, ZBTB47, WDR90, SEMA3F, GLUD1, ATXN3, SLC12A2, AGO3, C16orf86, SLC38A10, FBXL18, ADCY1, SLC25A30, SNTB1, GRM1, FBXO4, SORBS1, LATS1, BRCC3, FCF1, ERCC4, PIP4K2A, ATF5, JMJD4, METTL5, CLIC5, CDC50B, PET117, THRA, FAAP100, DLK1, PPP1R3F, KLHL36, TAPT1, USO1, TMPRSS3, MAPK8IP3, CPSF2, ZBTB14, CUL9, OSGEPL1, TRERF1, SYT13, TRIM14, RRM1, WIZ, SBSPON, PCM1, IKZF5, SOBP, MBNL3, NSMCE4A, SULT1C2, KRIT1, ARMC8, CMBL, ERBB3, USF2, VPS13A, RNFT1, C2CD4B, NCOR2, VTI1B, STMN2, CAMK2N1, SP3, CLPX, PRXL2A, MTMR12, MTCH2, CCN4, DCC, NACC1, MYO6, EXOC5, ZNF419, SMIM7, RASAL2, ARHGEF12, MRPL30, RAD23A, ZNF614, URI1, BAG5, AGPS, TXLNG, PRMT2, ADARB2, CA12, DLAT, SNRNP70, PBRM1, NAPG, ZMYM6, KAT6B, GATC, MAGEB4, GABPA, POLR1B, DNAJC10, PWWP2B, HYCC1, SUN1, SRRM2, RPL15, ABHD4, GALK2, BNIP3, HAUS2, SCAMP1, TMEM14B, FH, KIAA1217, OBSL1, POLR2D, AIDA, RABGAP1, STK40, SIKE1, TLX2, ARHGAP33, ZMYND8, SHANK3, MAP6, FAF1, TRIM2, ABCF2, DCAF8, TRAK2, POLR1F, CACUL1, PEX3, DFFA, USP49, YTHDC2, MRPS18B, NKX3-1, HIVEP3, PRLR, ZNF777, RPL35A, TMEM223, ATP5MG, RPS27A, CYP26B1, SLC38A7, HIPK2, FAM219B, ZFR, BUD23, LSM11, NCK1, AP4E1, SLC4A7, ZNF512B, CALHM6, RARS2, SLC39A3, NSL1, KIF25, NSDHL, GPLD1, PCGF1, METTL26, ABHD18, SRSF1, SUSD2, NBDY, SCAMP4, TENT5A, EPOR, ELP1, VTA1, CAPRIN1, CDC27, PRKD3, CACNA1G, KXD1, TGM2, PSG5, ADD2, UBE2N, PPP1R9B, SP4, SLC6A8, ICOSLG, HSPA1L, NPTXR, TWSG1, DCAF1, EDRF1, NOLC1, TMPRSS15, NREP, SLC2A4RG, EHBP1, CSMD1, SPCS2, SMC5, PRPF40A, GATAD1, KLHL27, ST6GALNAC4, OCIAD1, SHANK2, CLIP4, GFPT1, TMEM245, ZMAT3, TAGLN, TMC5, OTUD4, SCRN3, BAG6, FBXO43, WDR55, CASP6, TMEM121, SUFU, DDHD1, POU6F1, ADSS1, USP42, SEC22C, ABLIM2, CEP104, CENPT, MBD4, KAZN, SATB1, RP9, TMEM108, COX6A1, TRIM62, BMPR2, HRG, AGPAT3, ZNF214, TFCP2, ADPRM, SRSF3, RMP64, TMEM150C, LARS2, TSN, OAF, HDLBP, ACTN1, WDR76, PQBP1, HMGB1, ALDH18A1, GLDN, EEA1, SMAD6, GABBR2, PRR11, NPRL3, UTP25, GFER, HLA-E, TRIM8, VEZT, PACC1, AKAP17A, PSME3IP1, SPART, FAABTP, NECAB3, PTPRN2, TMEM50B, ALDH6A1, SPPL3, CHML, RAD1, RUFY3, UVSSA, MMP28, CLOCK, PEX13, LZTS2, JMJD1C, FAM76A, DDX18, OS9, DCTD, ANGEL1, ANGEL2, SLC23A2, NCBP1, OGFOD3, CITED2, CDHR5, GPD2, CAMK2B, ZBTB38, PCNX4, UQCRB, TMEM209, XPNPEP3, NCR1, NUP54, DERL1, LIMD1, COX7B, RFX7, TIMM10B, NRCAM, DUOX1, HTR4, UNC13D, SLC10A7, MUC17, RRP1, ZNF91, CSNK1G2, DCLRE1C, FLYWCH1, SCOC, NPEPL1, TRMT1, LLPH, SIRT1, GPM6A, COMMD5, UQCC5, LMCD1, MRPL38, EME1, GGCX, USP1, SREK1IP1, H2AZ2, APOBEC3F, CHRNA3, ZW10, MACF1, ZNF234, RFXAP, RDH11, KPNA5, EEF1A1, SRSF6, POLR3F, STK38, TMED10, IL37, MRPS16, NSMAF, FAHD1, IL33R, ENTPD4, PAPLN, ENDOV, GLI2, DMWD, PDHB, GPATCH2L, RUNDC3A, FBRSL1, KCTD12, API5, PTK2, HADH, HMGA1, GTPBP4, MLLT10, OSGIN1, BPTF, SIGLEC8, STRN, ZMIZ1, RS1, USP31, ATRN, PHC3, COL1A1, HNF4A, SRC, KIF1C, APPBP2, CSTF1, DPP9, FOXP4, COIL, CCN1, RABEP1, TAF6L, MAGI1, CAMTA1, STUM, AGAP3, IL20RA, FBXO22, DIDO1, DNAH2, XPNPEP1, DBT, VAMP4, ELK3, COMT, PSMF1, PRMT8, CSNK2A1, P2RX7, PROX1, ACSS1, ZC3H13, IGHMBP2, PRKCA, FOXD3, DSTN, MICAL3, AGGF1, MSX1, WIPF3, ZXDB, XPO4, TBC1D16, ZNF598, WNK1, PTGDR2, RPL31, CD47, SLC7A6, ECHDC1, FOXK1, HACD3, GPATCH4, MAPK1, GCFC2, SFXN5, LRIG2, FRS2, NDUFV1, BOK, ARRB1, SCUBE3, BPNT2, RASSF4, KCNQ1
Column: mmc7.xlsx-GeneClusters-Trauma_GC1

Genes (1508): BBS7, SNRPG, SMIM20, KANK1, FBXO45, ABCC3, ETFA, PLPP1, TMEM106B, HACE1, USP33, TRIM61, REEP3, POP5, NRAS, TRUB1, COX18, POLR1D, SPIN4, AGK, TTC14, ASB13, ATP11C, CLNS1A, MGME1, ZNF268, SS18L2, PTER, EEIG1, PPIL3, CCNG1, CMC2, EID1, NNT, NOL8, PIGC, POFUT4, PURA, PPA1, UTP11, MSMO1, CCDC91, NRROS, GPR137B, PEX7, NGRN, KRR1, DHFR2, TBC1D5, EI24, CLASP2, ARHGAP5, ESF1, POLG, SETD6, SNRPE, MSANTD2, ZMYM4, NUCKS1, TBCCD1, NUDT21, THAP12, WDR36, SUCLG2, PWP1, LRP8, JKAMP, FNIP2, PSMD14, NAA30, MCUR1, CNOT7, ZCCHC8, ERCC6L2, MTX3, TMEM161B, SNRPA, THAP11, OPA1, WDR75, CD36, TMEM135, HSPA9, FNTA, CEPT1, NOL11, PNMA1, TMEM144, CRYZL1, WHAMM, GLOD4, NOP58, MIER3, TMTC4, RBBP4, LYSET, PPIL1, ANKRD50, DCUN1D5, FYCO1, RBM41, RBAK, LIPT1, IQCB1, CTDSPL2, BTF3L4, HNRNPA1, TLR7, RPE, TAF11, CDK2AP1, TRAM1, COG5, COMMD2, ZNF420, SLC25A13, EID2B, PABIR2, NAT1, TMEM204, METAP2, HUS1, KDM4C, CDC40, ZNF562, NOC3L, FDX1, GLO1, PCNP, IRF2BP2, THOC2, TNKS, PSMA5, POGK, MINPP1, SHPRH, VEGFA, SRSF10, FANCF, ZNF573, AKAP11, TOMM70, RNGTT, CCDC88C, PRMT9, GTF2E2, SUGT1, RPS6KC1, POLR2K, TIGAR, NOL9, ZNF317, HMGXB4, CMC4, TSLIG2, FSAF1, APIP, DBF4, FAM221A, ERLEC1, PIN4, RLIG1, ZNF275, RAD50, XPOT, TMEM192, CLCC1, ANAPC4, HCFC2, MREG, EIF2AK4, SEC23B, SPRING1, CCNA2, RIOX1, C1orf50, ZNF75A, TBC1D4, ABRAXAS1, SFT2D3, HPRT1, FTSJ1, UBA5, DENND4C, PUS7, COQ5, DBR1, RRP15, PIGK, TM9SF3, NAA15, NUP205, FPGT, AK6, ZCRB1, FAM162A, C6orf120, ATIC, PAQR8, SRP9, USP16, MRPS23, MKKS, MRE11, FBXO8, SEPHS1, ACAT1, ZNF600, NUP42, AQR, RAN, OXR1, PRIM1, RNMT, FGFR1OP2, EXOSC2, IMMT, ZFYVE26, PMPCB, PEX1, AIRIM, TCAIM, RPAP2, PDE6D, ACADSB, STARD7, PTDSS1, MCFD2, RABGAP1L, GPALPP1, ARV1, RWDD3, ALKBH8, UCHL3, WDR47, BOLA3, ZNF141, AP5M1, UGDH, PRIM2, SLFN12, TOMM20, PA2G4, GSPT2, IAH1, TMEM60, OGFOD1, CFAP97, KIF2A, HAUS6, CETN3, BUB3, TRIM52, GOSR1, ALDH5A1, CSNK2A2, HLTF, CUL5, IPO7, KIFAP3, PGRMC2, AMMECR1, ZNF430, NDUFB5, ATP2A2, ACADM, SNX4, CWC27, TXNDC9, ANKIB1, UBE2E2, SLC16A7, RALA, YPEL2, CHD9, UBXN2A, THAP2, ARHGAP21, SLC35B4, REXO2, ZYG11B, ZNF30, KCTD18, MRPL42, IGIP, TRMT13, AIMP1, GEMIN5, DOCK7, UPF3B, ACTL6A, APEX1, AASDH, NAA20, ZCCHC7, SEPSECS, TRIM59, MPL, UHRF2, TMEM177, LUC7L3, C12orf75, NXT2, C15orf61, IBTK, TMEM64, ZNF512, CANX, BZW2, GRK3, CCT4, LMBRD2, ABCE1, MRPL9, AKAP7, MGA, RAB10, SGO2, TSHZ1, DDHD2, RFC5, DDX52, ATRAID, MRPS14, ZNF451, ITPR1, CEP20, HSPA14, PBX3, HMGN3, ANAPC7, MED7, CCT6A, LYRM4, RYK, SRP19, TCHP, ZNF559, YWHAQ, ATF7IP, MEX3C, UBE2V2, SLC35B3, MRPL19, ACTR8, TTC17, USP14, IDH1, FAM216A, UROD, NUP88, EOGT, ST3GAL5, PHTF2, PLA2G12A, RNF139, CENPQ, NAPEPLD, CBFB, SEC23IP, COPS2, PIGF, SRD5A1, SLC30A6, COG2, SLTM, RPL22L1, DDX20, PLPP6, PTRH2, ACBD5, BLTP3A, DAAM1, PBDC1, TCF12, PITPNB, GTPBP8, SMAD2, MYL9, CMTR2, SLC38A6, ZFP3, UMAD1, ZNF432, RTCA, ATG14, ZCCHC9, ROCK1, TTC39C, EIF2AK3, FAM3C, TMEM38B, SEC31A, INTS6L, ECI2, PON2, SMARCA5, SRFBP1, RIOK1, NMT1, TAF3, LRIG1, MTIF2, C8orf76, HECTD4, PMS1, ZNF770, NUP37, CBFA2T2, NAE1, SEPTIN10, MTDH, LRRC58, IMPACT, CHCHD3, YTHDF2, NDUFAB1, ATF1, MOSPD1, CNIH1, DNAJC24, R3HDM1, SLC35D1, PTGR3, ZNF567, SELENOH, TXNL1, SLC22A5, TRMT10A, SDHAF4, LTV1, NDUFA5, CES2, ATP6V0A2, MAGOHB, PRPSAP1, ATAD2, NOP14, THUMPD2, PDZD11, SYNRG, ZNF529, SNAPC5, ZBED5, MIS12, MRM2, LSM5, YAE1, SLC33A1, TSC22D1, POLE3, MPHOSPH10, FIGNL1, TSLIG3A, ALG13, ALDH3A2, TASOR2, LYAR, SPTSSA, CAPN2, RCN2, MAP3K4, SIMC1, ASF1A, HMG20A, TATDN1, MPLKIP, MED17, PREPL, C17orf75, CNST, CAND1, REPS1, BTBD3, MTX2, MRPS35, LCORL, HBS1L, ZNF571, NIP7, UNC50, NMT2, UCHL5, MPRIP, DLG5, MCCC1, GNPTAB, MLLT3, SRSF8, RBM27, CSPP1, BCCIP, LYRM2, SNAPC3, TRAPPC13, ZBTB24, SLC35A1, HDHD5, RECK, COMMD8, SETMAR, NAA16, PEX11B, UMPS, RPL26L1, BRWD1, ZNF320, SF3B3, ADSL, KIAA1143, ANKRD13C, MOCS2, SMAD7, NSA2, TRIP11, GAR1, PAXBP1, PRELID3B, LYPLAL1, ANKRD40, GGPS1, CCNYL1, GCLC, MRPL48, ATG5, WASHC5, GUF1, POLR3C, DNAJC2, TCEAL8, CUL4A, GOLT1B, PDS5A, POLR3B, PPM1L, ZNF518B, IDH3A, PTPRA, MCTS1, UBE2K, N4BP2, MTHFD1, RIOX2, SLC25A3, UXS1, H2AJ, CDK8, MRPS27, GIMAP6, UBA2, WWP1, APTX, PDIK1L, LSM8, TIMM9, SACM1L, HIGD1A, GART, KBTBD8, SLC18B1, PARP1, DHX29, SDR39U1, NEMF, PAK1IP1, HIBCH, MOB1B, CCDC50, MTR, TTC27, TOGARAM1, DDX10, TAF2, SMIM30, MTRES1, TP53, SMIM15, INPP4B, MTPAP, ORC3, RPP38, PDIA6, ZNF789, TPGS2, NR2C1, RACGAP1, ZMYND11, ST3GAL3, EIF2S1, DDX1, FAM241A, GABPB1, FBXL17, NFS1, ZNF639, TOX, OGG1, PLEKHA3, RNF4, MAPK9, KIF3A, FBXL4, TSLIG3B, TOP2B, COMMD3, RUFY1, HIKESHI, GOLPH3L, ZNF92, TIGD2, ELAVL1, MALT1, AFG2A, THEM4, ITGAE, BTBD1, LDAH, DPH3, ZFP62, UPF3A, NUDT19, TRIM68, ZNF84, VDAC1, ZNF236, KPNA3, TTC19, RINT1, SDAD1, DFFB, TRIM36, LRRC8D, DNMT1, E2F6, ALG2, SLC26A2, ING1, MTHFD2L, LRPPRC, APPL1, INIP, RAB40B, TBCE, TLK1, ATP2C1, TMEM165, NUP133, FAM220A, LSM14A, CTSO, RBBP7, CDC16, TULP4, PHYH, UPRT, RGCC, MCCC2, MIF4GD, DHX15, MRPL22, SRPRB, NKAPD1, OARD1, RIPOR3, PEBP1, NIT2, EXOC2, ZNF180, SETD7, RWDD4, TPP2, GGCT, ELP2, ADH5, MZT1, GNPAT, NAA35, RPL7L1, LACC1, LACTB2, DIS3L, DPAGT1, ATXN10, SMARCAD1, NAP1L1, MRPS9, PRP4K, PDSS2, SART3, RNF6, PALB2, OLA1, DERA, TNS3, TNRC6A, GEMIN6, SLC5A3, ZNF302, SUCLA2, TMEM126A, ASCC3, ATE1, SLC25A46, ATP5F1C, ACTR6, ANKRD37, TCEAL4, ZNF615, TGS1, COX20, NCBP2, CSTF3, TM2D2, ABRACL, KIAA1191, ZBTB26, DOP1A, BRI3BP, AMMECR1L, UBE2E3, SERINC5, HELQ, NUP155, PSMA2, MAPK6, ATP5PO, SLAIN2, LRRC59, CDKN2AIP, C2orf42, TRNT1, PSMD5, TRIM24, SLC35D2, INTS13, ITGAV, ZNF195, PRAG1, C1QBP, TIMM21, TBC1D24, COX11, ACYP1, ALG6, PRDX4, PRIMPOL, LRRC47, ENOPH1, TRRAP, VPS36, OPN3, ARL2BP, METAP1, ZNF565, CEP78, PRKRA, ZNF383, HPS3, INTS7, C1orf174, MCUB, MRPL45, BBS1, TMEM170A, HIBADH, GPN1, POLR3A, CDYL, ANKLE2, MAGEH1, REV1, MRPL47, ETFDH, NBPF20, RCAN1, RXYLT1, UHMK1, ISOC1, SRSF7, ZNF367, FASTKD3, FBXL14, CPSF3, ZNF304, PRKACB, SCAI, TMEM243, SOCS5, FTO, YEATS4, SAE1, DIS3, TRIT1, BET1, POLI, MRPL57, EID2, PHKB, PNO1, IARS2, TYW3, DNAJC21, SMARCAL1, MIGA1, SSX2IP, CASP8AP2, DIPK1A, ZNF202, HEATR5B, RBM45, GPATCH11, SMARCE1, ZNF623, RBM28, FAM204A, SUMF2, CRYBG3, MFSD8, PSMD4, ZSCAN32, PPP4R3B, UBE2Q2, NUP62, SPDL1, SACS, COPS4, HYLS1, RBM12B, GNL2, FDFT1, ZBTB11, SNRPD1, NUDCD2, ZNF664, ZBTB3, CETN2, USP37, ZC3H14, CAMSAP1, GEMIN4, FBXO21, PFAS, C8orf33, GMPS, TMEM18, PPP1R8, SLC30A5, GNB5, PLRG1, NUDCD1, ANP32B, PDCD2, RRN3, DPY19L1, GNPNAT1, ZHX1, RIOK2, CDC23, FXN, USP24, PRPF4, THUMPD1, ITGB3BP, SMC2, CYP20A1, GMNN, TIMM23B, ABHD10, GOLGA8N, ZNF260, PDHX, FAM117B, ZNF23, DTWD1, DMXL1, TUBGCP3, SRP68, MTO1, DDX55, DOCK10, MRPL39, ARL1, NIFK, CEP76, DNAAF2, UBP1, CPSF6, PLPBP, KTN1, ZMYM1, TBPL1, PAQR3, EIF1AX, GET1, LIN7C, UBR7, CKAP2, NOL7, PARG, UBE2I, WDR12, ZNF12, COX5A, PGGT1B, ICE1, KDM2B, CASD1, ROCK2, PTCD3, TCERG1, SLC30A1, PKIA, SAR1B, NUS1, CCNJ, EIF2A, SCML1, CEP152, GP5, TRAT1, HSBP1, GXYLT1, U2SURP, LCMT2, BCAT2, BCL11B, RNF170, ZNHIT3, TPM1, ZWINT, IFT74, INPP5F, C5orf24, PRPSAP2, NUP35, ZWILCH, FUNDC1, EIF5B, NEK4, GDPD1, TIPIN, SKA2, DDX46, METTL3, ZNF146, CCSER2, DUS4L, MANEA, PIK3C2A, MAP4K3, ATG4A, HAUS3, GTF3C3, ATR, TBXA2R, RPF1, ZCCHC10, TADA1, PRPS2, GORAB, FBXO3, NDUFA8, FAM20C, SMG8, ATP10D, TBC1D9, ALG8, EXOSC6, TRIAP1, SHQ1, LEO1, SRSF11, SLC7A6OS, CIAPIN1, C9orf78, SLC25A32, CTCF, ZZZ3, PPP2R5E, CDC14B, TMEM267, RMDN1, SRP72, DCK, SETDB2, PER2, QTRT2, FUBP3, RAD17, AASDHPPT, PAICS, OFD1, PSMD7, BCAP29, ISCA1, CAMLG, CFAP36, NLRC3, THAP1, IGFBP7, RBM18, RFC4, IMMP1L, PRMT6, CGRRF1, ZNF431, TTC39B, HEATR3, LTN1, DUSP28, MDH1, GUSB, UBXN8, PSMC2, PIGP, HAUS1, DRAM2, PSMG2, PDHA1, ZC3H15, CEP85L, EIF3M, RPF2, MIX23, RAB9A, TOMM5, PHF14, LDLRAD4, SLC39A6, ZDHHC6, BOD1, CYFIP1, NOA1, BORCS7, GIMAP1, MIEF1, NDUFAF4, NUFIP1, EIF2D, PAIP1, CCDC43, ARMCX5, TRAPPC2, DIMT1, MIMS1, NSUN2, PRPF39, ABCB7, RBBP6, MTMR2, CEBPG, MRPS10, CPEB3, NUDT9, DYRK2, KMT2A, CDC14A, PRXL2B, KIN, LARS1, NUP107, WDR43, PKD2, WDSUB1, TAF1B, RBMX2, FASTKD2, YARS2, ST13, GIN1, MRPS31, ATAD1, PIGH, ZDHHC16, TSEN15, MEAF6, TRA2A, TGDS, MAK16, SLC25A33, CUL2, POLR2H, VPS33A, ZNF264, PLEKHA1, MRPL50, ATG4C, CDCA7, BCL11A, JAGN1, GNPDA1, ZBTB1, TMEM9B, NUP160, MYB, NIF3L1, MPC1, SREK1, G3BP1, CSE1L, EEF1E1, ULK2, CCDC66, POGLUT1, B3GALNT2, DUSP7, TMED2, KIFBP, SH3YL1, CLN5, TMEM263, COX16, C5orf22, AMIGO2, LSG1, STRBP, DTD2, MRPS22, MFHAS1, WDR11, ZNF706, PIBF1, SLC25A36, NDC1, MORC2, IER3IP1, SNUPN, GNPDA2, UBE3A, COG6, PSMG4, JRKL, ALMS1, RCBTB1, SOX4, ITM2A, SPMIP4, TASOR, COMMD7, SUPT7L, COPS8, SLAIN1, CEP290, EXOSC8, UTP4, MPHOSPH9, VPS37A, FASTKD1, DNAAF5, MDFIC, NCEH1, LUC7L2, LARP1B, RIMOC1, BAG4, STT3B, TRAF5, PIKFYVE, MTRF1, DHX33, FUT8, SEH1L, NDUFA6, RNF14, SESN3, INTS2, UFM1, RFK, C10orf88, METTL18, RAP1GDS1, ZNF184, MRS2, TTF2, LYRM7, HSF2, WDR3, PNRC2, RPRD2, SMIM13, PATZ1, PYROXD1, HDHD2, DNM1L, LZIC, GRPEL2, ABCB10, DPH6, TRMT11, DONSON, TSPYL4, PRMT3, GEMIN2, MTREX, FRA10AC1, UTP23, SYNCRIP, ARMC1, AK3, CERS6, CKS2, CEP120, RWDD1, ZNF689, METTL15, SMC6, YEATS2, RBBP8, SASS6, MBLAC2, BCL2L13, TMEM69, TERF2, TMEM68, TBCA, EBAG9, RPRD1A, TDG, HACD2, ZNF644, MDN1, KLHL42, AGPAT5, CARNMT1, KRABD4, HACL1, DARS1, TBC1D32, FAXDC2, GFM2, HEATR1, NIPSNAP3A, PIK3R4, DNAJC9, SMYD2, ABRAXAS2, GPATCH1, H2AX, MRPL32, EIF3E, AKAP1, TMCO1, PDE4A, MRPL16, DELE1, PPP1CC, GPR180, NPM1, KANSL2, ATP5MJ, IDE, MRPL13, SLC38A9, DCP1B, LIN52, NUSAP1, IFT80, EXOSC10, CCDC90B, METTL14, USPL1, CCDC59, OTUD6B, NIPSNAP2, CCAR1, CCDC14, XPA, CAMK2D, ZBTB2, MAP4K5, SLC39A10, RPA1, RAP2B, EIF3A, PANX1, RBIS, ICE2, TMEM138, CBR4, TSPAN3, LRBA, DCAF13, CMSS1, ABCD3, EIF3J, LARP4, PSMG1, ARL14EP, TMA16, SOCS4, ZRANB2, TRMT10C, PPP3CC, RPS27L, MRPL3, MRPL43, HNRNPH1, SNX5, DROSHA, EIF2B2, TASP1, PRPF38A, ZNF140, GON7, HNRNPD, TMEM14A, TNFAIP8, CYCS, SNX30, RRP36, ADO, RARS1, TXNDC15, CRTAM, ETAA1, DLG1, GRSF1, ANKRD46, PUDP, GIMAP7, STYX, BIRC6, TCEA1, MSH2, ARHGEF3, GTF2E1, TAF5, SNRPA1, CDK13, TMPO, RBM8A, UBAP2, HPF1, SHLD2, ALG5, TEFM, GSPT1, NHSL1, TFB1M, ESR1, MRPL36, NUDT15, PHAX, APOOL, GLT8D1, CRLS1, ZBTB41, RANBP6, TRAPPC11, ERI2, TMEM87B, BBS10, RPUSD3, DDX19A, NDUFS1, MAPKAPK5, ATPAF1, DESI2, PPM1K, ABCC1, ORC5, SLFN11, TBCK, COA5, TRIM4, C11orf58, MRPL15, NRIP1, ALG9, ZC3H8, ZNF22, GTF3C2, ADCY9, CD84, CAAP1, C17orf58, UTP18, GTF3A, SLC35A3, CMPK1, GOPC, CYB5A, ARMCX6, KLHDC4, YRDC, CEP44, CISD2, PCNA, PABIR1, TMEM116, CILK1, ANAPC10, UFSP2, GORASP2, ASTE1, GATM, BRD3OS, ANO6, MRPS30, KLHL20, FKBP3, CPNE8, AEBP2, ZSCAN29, PSMD12, BRIX1, ZNF468, RSL1D1, CNOT2, PHF10, FEM1B, ZNF25, UFL1, DPY19L4, PPP3CB, PAXIP1, ITGB1, VMA21, ZNF280C, RASA1, ZNF518A, TC2N, NAF1, TPRKB, MTERF3, DENR, MYO9A, SF3A3, RPRD1B, MAD2L1, FBXO5, GTF3C6, NUP43, EED, TMX3, THUMPD3, EIF2B1, TUBE1, MRPL1, TBC1D31, SLC16A1, DYNC1I2, FANCI, OBI1, ESD, MAN1C1, NHLRC2, SAV1, ANKMY2, SSB, DMAC2, SMC4, RBL1, TFB2M, ZFAND1, TMF1, DCUN1D4, POC5, HCCS, TMEM184C, LRCH3, CCDC112, FKBP1B, SINHCAF, SMAP1, TRMT61B, CCDC92, MIS18A, ARL8B, UTP3, LAMTOR3, MCEE, SKIC3, NARS1, TMEM128, CPOX, ZNHIT6, TDRD3, RHNO1, TMTC3, SERBP1, RTRAF, USP12, IARS1, SKP2, UBE3B, EHD4, MRTFB, APP, ZFP64, NXPE3, AP3M1, EXT2, NDFIP1, ACVR1, RCAN3, TRIM44, UBE2D2, STK39, PM20D2, CHD6, GABPB2, EIF3F, ZNF326, ZNF605, NOM1, ANAPC16, CHAMP1
Column: mmc7.xlsx-GeneClusters-Trauma_GC2

Genes (1372): ZC3H18, TSSK1B, MYCN, ECEL1, XRCC3, MBOAT7, TTLL9, HS6ST1, CCDC33, APOA1, PRDM12, EGR4, OLFM1, CNTN2, FAM193B, ZDHHC5, NR1I2, JPH2, FOXS1, PPP2R2C, DLK2, SBNO2, PHF8, LIMS2, MYH11, ACTL6B, ENPP3, CYP2C9, PPIL2, CCHCR1, CELF3, PKP3, LATS2, GPIHBP1, GOLIM4, SYP, FFAR1, C22orf31, SLC22A6, TNFRSF18, ZBTB17, CARMIL3, PIWIL2, LCN8, BMP8A, DCAF11, ART1, SMIM24, GALNT17, APC2, NEU2, ADAMTS10, ALPP, DLG3, NCS1, WNT6, SVOP, CYBA, OR10C1, REC8, PEX5, CTRB2, MAT1A, RRP1B, PAGE4, PXDC1, EVC, RGS16, ABCA2, CADM4, GLYCTK, FOXC2, SMARCA4, PPP1R37, TNN, PLG, TMEM63B, CCL17, SLC25A42, MTG2, GADD45B, MAPKAPK2, IFT25, PML, PATJ, ARFGAP1, STAB2, SHB, SLC51B, MAN1A2, EVX1, SUSD3, ABCC8, CNTD1, NRSN2, HSPB3, CYP17A1, TRIM25, SCN10A, TACR2, E2F1, HS3ST6, TEX13B, PFKFB4, MRI1, LTBP4, GJA4, ORAI2, SCNN1A, ITLN1, STAC2, CDH8, SPTBN5, TTC38, CBX2, WRAP53, KLHDC8A, FEV, IGFBP5, EPS8L3, HFE, NCR2, AIRE, SLC6A11, CSDC2, GPX5, AGAP2, R3HDM4, FZR1, SRPK3, GSN, GPC1, HTR6, HEYL, MDK, HOXA3, CITED1, GNAT1, TGIF2LY, HSF4, KCNK16, FURIN, BMP10, BAIAP2, KIF12, TUBGCP2, IFITM10, PLXNA1, PTGER1, FGF6, FKBP8, BCAN, GPR132, NOTCH1, CRHR1, GMEB1, DIPK1C, MBD6, PDE6A, FBLN1, CCN5, B3GNT7, KLHL22, BDNF, CLBA1, MUC12, SNTA1, HS3ST1, SLIT3, CRTC1, CACNA1I, ACBD3, SLC9A3, PAX5, HTR1A, DSCC1, PZP, SLX4, NEURL3, GFRA4, AMN, FBXO17, UBE2J2, C1QTNF1, KLHL34, PLEKHG6, H1-1, IBA57, H2BW2, UNKL, DRC4, SUSD6, LMTK2, ATCAY, ALS2CL, TGM7, CYP2A7, NRARP, CHD7, PTPN5, ELL, DNAJA4, DLL3, CPLX3, TM6SF2, PPP1R15A, DYRK1B, NTNG2, RASAL1, SSC5D, OGFR, BPIFA1, CCKBR, PHLDB1, MYO9B, FCN3, CACNA1D, GRK6, RBBP8NL, EFCAB13, PLPPR3, LCP1, KCNQ2, RBP2, MAP2, SGK2, TMEM132A, STARD3, BRD4, GNB2, FCGR2C, KCNJ9, AKT2, HTR7, ZNF687, SLC12A4, YIF1B, DLEC1, PDX1, CEND1, ACP4, PRAP1, NXPH3, METRN, LIMK1, VWA3A, PKMYT1, PCDHB12, CCDC40, C11orf16, KCNC4, APOC1, EPHA10, NRP1, CLCNKB, ARHGEF4, PDLIM4, CRACDL, SMTNL1, GALR3, PADI1, PLEKHG4B, CHAD, RECQL5, KCNH6, MYRF, ASPNAT, EHD2, PIGR, FSHR, NBL1, CASR, MORN1, MYL3, PHF7, LPAR3, TMEM259, AGPAT2, ANGPT4, FIBCD1, TSNARE1, TBX1, ALKBH5, COL11A2, ETV7, WNT7A, SLC30A2, SLC24A2, NUP98, ADGRG1, ERN2, C2CD4C, ABTB1, BCL2L11, CSF3R, TLE2, VSTM4, SACK1F, UTP14A, CCL24, DUX1, RAB2A, GJB1, KRT77, CMA1, HOXB7, CORT, TACSTD2, STAT3, IL13, PTPN1, TMPRSS13, RARRES2, MUC5AC, SLC5A5, LY6D, LILRB3, FNDC10, ARID5A, SLC6A6, RAB26, BICDL1, NGB, CPNE7, TBCEL, MAN2C1, JAG1, CCL1, STX11, FAM3D, RHBDF1, FRMPD1, GHRHR, SUN5, FGF18, SARDH, LZTS1, ASPHD1, VGF, POU5F1B, GSK3A, ARL4D, ZBTB12, TBX18, OTUD5, COL9A2, EFNA2, AQP2, CSNK1D, JAG2, CFAP65, LHX5, TTBK1, ARSF, FNDC5, CCDC80, KLF6, MCHR1, MARVELD3, GOLGA2, CELF4, SIX5, ADORA1, TMEM184A, MACROD1, HNF1B, JRK, GPD1, ZCWPW1, KCNIP2, TENM3, NEU4, ADAM8, MUC4, FAM221B, BAIAP2L1, GRIN3B, RAB17, HDAC10, ZNF837, TTC9B, NEUROG1, NARF, BCAR1, SIRT3, HRCT1, JAK3, HNF1A, NFIX, SAXO5, KRTAP5-9, LCE3D, HAP1, LMO3, FXYD3, MUC13, MRC2, TAL2, FOSL2, PRKAR1B, COLEC11, SLC15A4, NTRK2, VIPR2, ACOT11, KRT9, DIPK1B, EPPK1, CACNA1E, LRFN4, ACKR1, COL7A1, PGS1, ACHE, CASKIN2, CHPF, LCT, CD209, ZMYND10, PHF6, MMP24, SEMA4G, PRKCE, CACNA1F, GPR39, DNM2, OMP, GDF2, GRTP1, TPSAB1, PHKG1, TFAP2D, ADAD2, PLAC8L1, WFDC2, BCAM, PLEKHN1, PKLR, MED16, MAPT, DGCR6L, CACNG5, TRMT61A, MMP25, SBF1, MVK, LRP10, FAM186B, TERT, CA9, FAM131A, PREX1, KCNK4, TEF, CDR2L, SLC45A2, SLC16A11, DNAH6, DIO2, ACSS3, PPP1R12C, PAK4, MAG, TNNT3, MT3, HDAC11, ZNF579, SLC29A4, SYT2, HID1, C1RL, CACNG8, CACFD1, HCFC1, MYT1, SCNN1B, GABARAPL1, TSPAN1, FBXW9, RGR, RASSF7, GDF3, EMID1, APLN, COL6A1, NCAM1, PLIN4, STK35, UNC5A, SLCO2B1, NTF3, CHRD, TYMP, ASCL1, DNAH17, CRYBB2, DOK3, CYP2D6, HELZ2, MC2R, CCDC197, VPS37D, SEPTIN4, DTNB, PRM1, ITGA11, IDUA, DGAT2, PANX2, SNX20, KRT8, HOXB5, PDLIM7, ABCG4, CADM3, CHST5, RGS12, INTS1, OR10H1, APOE, KLHL35, DNMT3L, NRXN1, SELPLG, UPK2, LSM14B, EMILIN3, CDX4, OVOL1, SOX10, GSTT4, SLC16A2, SPC24, SORBS2, IL18BP, PAX7, SLC34A1, CBLN4, ZMAT4, DDR2, CEMP1, HHLA1, LRRC73, APLNR, MACO1, PPIL6, CCDC42, AFF2, SALL4, MEX3B, CXCL14, ICAM1, TF, MAP1LC3A, RDH16, SLC25A47, LOXL2, PROP1, GP2, FFAR2, TACR3, PAX9, HMG20B, MAPK15, AK8, COL9A1, ABCB6, B3GNT4, PHEX, ZNF71, DCN, CAVIN1, KRABD3, LGI2, GAS2L1, MUC2, SKIC2, SLC6A18, TMEM174, KCNC1, FGFBP1, HAND2, ZFTRAF1, MCAM, AGXT, RASL10A, ACSM5, RGS8, CNTNAP1, PNPLA2, PCBP3, AMHR2, POLR3E, PKNOX1, SNTB2, RAB24, FUT2, ARHGDIG, COMP, PPP1R14B, MOGAT2, SPRR2G, SERPINA5, BOC, ACTRT2, NACAD, PHLDA2, MMP17, WDR74, MMP19, NPAP1, SLC22A31, DNAH9, TRAFD1, NPTX1, GBX2, LGI3, GRIK1, WTIP, IQSEC1, SKIC8, DTNA, CATSPERG, FGL1, CD8B, CRLF1, KNDC1, GTPBP1, RCOR2, ZFPL1, PLXNB1, IL9R, RBFOX3, TP53I11, ISM1, GPR20, TTR, SLC11A1, PDZD7, CTRC, SLC2A3, CCDC182, INO80B, AURKAIP1, TFAP2A, PRELP, BARHL1, IGSF21, EPHA8, FBN3, HAS1, OPRL1, KSR1, TPSG1, C3, ATN1, HOXA6, ADGRB1, CSH1, HLA-B, NKAIN4, GGTLC2, TSEN34, DNAAF8, OR1I1, REC114, SCARA3, ARHGEF17, LRRTM1, KCTD15, CASZ1, CSNK1E, B4GALNT1, MMP14, KCND3, P2RX6, PDE6G, PRX, ARC, HAPLN4, SLC7A8, KLK12, ARTN, FST, SV2B, FGF22, SLC25A27, GDF5, EHD1, NUPR1, MMP15, SLC38A3, SLC30A3, ESS2, NEUROD2, CERCAM, HMCN2, CHST4, TMEM106A, ZDHHC22, SPRN, SPDEF, SRGAP3, DENND3, ARHGAP1, SMO, HRH2, NOBOX, MYO15A, AVPR2, APOL5, FUT6, LYPD1, TMEM139, CFAP69, HROB, PWWP2A, ZBTB22, ZNF446, SPEM1, EDN2, RHOT2, DCLK2, ADAMTS7, ALPG, PIP5K1A, PRM3, UTP15, MASP1, CDK16, PSPN, CHAC1, DNAJB5, ADAM11, SPMAP2, KLF15, ATP2C2, CKMT2, SACK1A, ADIRF, MED20, SOCS3, COL5A3, CCDC71L, PNMT, HOXD9, ADAMTS14, RAB40C, PDCD7, KLK15, KCNC3, AFDN, LILRA5, NRIP3, PCDH17, POLN, DDX31, TBXT, KRT33A, ZAN, NDEL1, SSTR3, PLA2G2D, LZTS3, RTN4RL1, SCN5A, ARR3, KISS1, SLURP1, LGI4, FAAP20, ADAMTSL5, MYH14, BTG2, SYNPO, ADAMTS8, NSMF, HLCS, PCDH1, NPPA, TMEM61, CEP170B, RAPGEF3, ENY2, MUC5B, VWA5B2, POLDIP3, ARHGAP23, RBBP9, POFUT2, PRR29, PIRT, DHX34, THEMIS2, ROBO4, LMF2, KCNS1, ZNF324B, KCNQ3, ADGRB2, CFAP410, LYZL6, VDR, ALDH4A1, MIOX, LRRC3, MFNG, DPYSL4, SZRD1, ADAD1, SAMD4B, GPR32, CFAP74, MEX3D, VWA1, CHDH, IL38, TMPRSS2, CHMP1A, SNX22, CLDN3, ZNF408, ACTL10, CYTH4, KIF7, PYY, G6PC2, CHRNA10, C2orf81, PROM2, CHRNG, DNAAF6, BRF1, SH2B2, BSND, SPACA4, ARF6, FOXP3, NDOR1, NHERF4, ZZEF1, TBX2, VARS1, SHISA7, CIMAP1B, RTF2, SMOC1, SGCD, NKX2-1, DHRS7C, MFAP2, SLC5A8, ANKRD24, GUCA2B, PNMA8B, DMRTA1, SLC13A4, SPTBN4, SLC6A13, EVA1B, ELK1, MB, SLC27A5, OXT, SSTR2, UBALD2, FUT1, SOCS1, PRSS8, IKBKG, IRF1, PTCH2, MAPK8IP1, ARVCF, LMBR1L, RASGRP2, EFR3B, MTMR3, GNRH2, SRRT, RARA, DIRAS1, KCNJ5, PXN, RHBDL3, TLE3, TBX10, THSD4, GRK2, INSL3, ACTL7A, ADAMTSL1, KHDC3L, NECTIN1, SPPL2C, HELZ, C6orf15, PITX3, MAP3K10, CRYAA, SLC32A1, SEMA6B, CCDC9, SYT5, RNF207, C11orf86, IFT122, MAPK8IP2, JUNB, SLC22A8, KLK8, AXIN2, CCZ1, C1QTNF6, CIB2, KLK7, AQP6, GPR27, NANOS3, METTL13, TMEM151B, GCGR, SLC25A37, ARFGEF2, PSCA, TMEM54, SOD3, CPEB1, GGT5, CACNG4, MLLT1, SPTB, EXOSC3, AIFM2, NLK, PLA2G2A, NOTCH3, PHKA1, HLA-DOA, IHH, CYTH3, LMNTD2, SNCG, ZNF496, MUC6, TOX4, KLK2, TMEM234, RASL12, USP5, GLP1R, GPR4, POR, SLC39A2, BPIFA3, KLK4, TMEM53, RXRG, GIPC3, PHF2, BBLN, WSCD2, WDR38, CYP2A6, SMG9, CCDC82, CCNP, ATP6V0A1, GDPD2, MTSS2, PRSS22, YIPF2, C3orf22, IGFN1, HDGFL1, CCDC57, CLIC6, DAB2IP, TLCD5, MYLK2, LPO, GPRIN1, GRK1, DSCAM, CXCL12, TRNP1, ADAMTS13, PCDH12, BCL6B, KCTD19, KRTAP5-8, MNMIP1, ULBP2, OGDHL, TMPRSS6, EPHA2, RHOD, SHH, NR2F6, PTGES, MZF1, DGCR2, HPX, SPATA19, EPHB3, APOA5, CCL22, RCE1, RTKN, PRSS2, CACNB1, DDX51, NLGN2, RTEL1, TOR4A, SORBS3, ZNF445, ONECUT2, FAT2, GJB5, CXCR1, LURAP1, IGF2BP1, SNX8, MYH13, LIMK2, IL17B, CD2BP2, APOL4, BMP1, ACTL7B, TSKU, FAM178B, KCNJ4, AVPR1A, ZER1, SLC22A11, ADRA2B, PARP10, RGS6, PCDHB11, CEACAM19, ZNRF4, EVPL, FBRS, PLVAP, PLA2G3, OBSCN, TMEM37, FOXN3, CRB3, TRIM31, GPAT4, HP1BP3, E2F4, GIT1, KCTD17, ZMYND15, CATSPERH, S100A16, KCNA7, MMP11, LCN1, C16orf89, GRK5, KREMEN2, AZIN2, GJB3, SYDE1, FES, RDH13, CCL21, CLDN6, SEC14L2, UBE2H, PNPLA5, CLEC14A, OR1F1, GMIP, KLHL31, FAM153A, MISP, MLN, ETS2, PNCK, FJX1, SAMD10, OTOP2, TEAD2, GRIK5, ASPDH, NOTUM, OXCT2, XIRP1, MSI2, RRBP1, PERM1, ATP9B, SEC14L3, MBP, PALM, TPSB2, WNT10A, CSF1, NUTM1, CRMP1, IL36R, ACSL1, C20orf173, TUB, NRIP2, RHBDD2, RHCG, NGF, WNK2, FREY1, BARX2, GSDMD, KIAA0040, ATP2B3, UNC5B, CBS, KDM4B, B9D1, TREM1, SEZ6L2, TSSK6, SLC16A8, TFF1, TYSND1, CCDC120, ACTN3, ZBTB7A, PLCD1, MEGF6, RFX2, MC1R, LTK, NYX, MAPK11, APOC3, GGA3, BFSP1, RNF215, HRH3, ASIC4, SPP2, EPHB2, SDK2, LLGL1, KRT19, NR4A1, NPBWR1, TSPAN9, MAP2K7, PRAMEF10, TNFRSF10C, SAXO1, GLUL, RELA, RAB3IL1, CHD5, CKLF, CIDEA, PRB1, OSBPL7, GLTPD2, SHROOM1, CCDC85A, DOCK6, IGF1R, IL17RC, STK11, CHRNA4, PARP3, GDF11, KRT6B, DES, HES4, ACTG2, RHBDL1, QTGAL, COL13A1, ZNF853, XRRA1, DIPK2B, MDGA1, CAPN13, ARHGEF16, METRNL, MXD3, CELA3B, FKBP10, KLHL7, IGH, BMP15, KCP, OTX1, BANF2, ANGPTL2, SYT8, SCRT1, SOCS7, OPTC, SULT4A1, KCNF1, SEMA5B, NPM2, RAPGEF1, HBEGF, SFN, GJC2, HSD11B1L, RHOV, DLGAP4, CAV3, ACR, MINK1, PDZD4, ZNF219, BGN, GCAT, SFRP2, NCAPH2, RIMS4, DNAJC4, YBX2, H6PD, PAGE1, GK, SERHL2, KHSRP, FUT7, ITGB4, RXRB, ADPRHL1, PLEKHG5, ACAN, EXTL1, CPNE6, MOB3C, DKK4, SLC6A19, COL25A1, NTRK3, RNF183, FAM131C, GARIN1B, RBM47, LIM2, ATG13, NUTM2B, PTPN3, GSX1, SLC66A3, MBTPS2, KMT5C, KIF19, SENP2, KCNE1, MYBPC3, OSM, IL1RN, IL12RB1, HLA-G, TAPBP, LTBR, TSC22D4, MUC8, HMX1, MYOM3, C19orf47, ERGIC1, DPP6, KHK, PPP4C, KIF1A, GPRIN2, IGFBP4, DGKK, SECTM1, NR1H2, FRMD1, GPR37L1, SFTPC, ELN, P2RX2, KCNK9, DOC2B, NDUFAF8, IFNA17, RIN3, CPXM2, ECE1, TOM1L2, DPEP1, FTCD, ERN1, RAMP1, KDM6B, GRM4, CHRDL2, DBH, SLC22A7, NUDT16, CACNG7, TMPRSS5, ZNF276, MTHFR, PSG1, TMEM179, NBEAL2, TGM6, PTPRD, REEP2, CNR1, CDC34, ITIH1, SNCB, TGFA, OPRD1, HOXC5, RIBC2, APMAP, MUC3B, MIDN, LENEP, MVD, ZFHX2, WBP2, EPS8L1, SPATA3, ARX, PAEP, EFCC1, ZIC1, GABRB2, MEF2D, THY1, MAML3, PRAMEF12, ARRB2, OSBP2, AFF1, CACNA1H, GABRD, CAMSAP3, PAPPA2, PRRG3, SH3RF2, CHRNE, PAX8, FNDC4, CHRNB2, ZNF771, NOVA2, PNMA3, ESR2, ZNF672, OR2H1, ARSL, PURB, FAM167A, IKZF4, NR5A1, ODF1, DTX3, KCNN3, CNTROB, DCST2, OVOL3, CRK
Column: mmc7.xlsx-GeneClusters-Trauma_GC3

Paper: PMC8822299 (part 1 of 3)
